Source: Rummagene, which extracts columns of genes from supplementary tables. Genes are given as human symbols even where the study used another organism, and not in the table's order.

Genes (9): ABCB4, ABCC2, ABCF2, ABCA10, ABCB10, ABCC6, ABCD1, ABCE1, ABCG2
Column: 1471-2164-9-165.nxml--Parental_gene
Caption: for which no orthologous counterpart as yet have been documented in the human genome (Abca**1**)  ABC transporter pseudogenes in the human genomeABCA10ABCA3/Abca17ABCB4ABCB10ABCC2ABCC6ABCD1ABCE1ABCF2ABCG2Abca14Abca15

Paper: PMC2329642
